Paper: PMC11705738
Gene lists read by software from the paper's tables and supplementary files (Rummagene). Names were converted to human gene symbols, whatever the organism studied; row order is not kept.

Column: 13000_2024_Article_1576.nxml-Table_1-Gene
Genes (5): ACAN, ADAMTS1, BCAN, GAPDH, VCAN
